Paper: PMC10203780
Gene lists read by software from the paper's tables and supplementary files (Rummagene). Names were converted to human gene symbols, whatever the organism studied; row order is not kept.

Column: mmc2.xlsx-BCC_vs_SCC-Gene_Names; mmc2.xlsx-BCC_vs_NS-Gene_Names; mmc2.xlsx-SCC_vs_NS-Gene_Names
Caption: Supplemental Table S2
Genes (484): A1BG, A2M, AARS1, ABHD14B, ABRACL, ACAT2, ACLY, ACO1, ACTN1, ACTN4, ACTR1A, ACTR2, ACTR3, ADH5, ADIRF, ADK, AFM, AHCY, AHNAK, AHSG, AIMP1, AK1, AKR1A1, AKR1B1, ALDH1A1, ALDH7A1, ALDH9A1, ALDOA, ALDOC, AMBP, ANP32A, ANP32B, ANP32E, ANXA1, ANXA3, ANXA5, APCS, APEH, APEX1, APOA1, APOA2, APOA4, APOB, APOE, APOH, APRT, ARHGAP1, ARHGDIA, ARHGDIB, ARPC1B, ARPC3, ARPC4, ASS1, ATIC, ATOX1, ATP6V1A, ATP6V1B2, ATP6V1G1, AZGP1, BASP1, BKGD, BLMH, BLVRA, BLVRB, C1QB, C1S, C3, C5, C6, C7, C8A, C8B, C9, CA1, CA2, CALML3, CALML5, CALR, CAND1, CAP1, CAPG, CAPN1, CAPN2, CAPZA1, CAPZA2, CAPZB, CASP14, CAST, CAT, CBR1, CBR3, CBX3, CD109, CD163, CD44, CD5L, CDC37, CDC42, CDH1, CDV3, CFB, CFH, CFI, CFL1, CIRBP, CKB, CLEC3B, CLIC1, CLIC4, CLTC, CLU, CMPK1, CNDP2, COL12A1, COL1A1, COL3A1, COL6A3, COPB2, COPE, COPG1, CORO1A, CORO1C, COTL1, CP, CPNE1, CRABP2, CSE1L, CSRP1, CSTB, CTSB, CTSD, CYCS, DBI, DBNL, DCN, DCPS, DCTN2, DDAH2, DDX1, DDX17, DDX39B, DHX9, DNPEP, DPP3, DPYSL2, DPYSL3, DSTN, DYNC1H1, DYNC1I2, EEA1, EEF1B2, EEF1D, EEF1G, EEF2, EIF4A1, EIF4B, EIF4H, EIF6, ENO1, ENO2, ENOPH1, ENSA, EPRS1, ERH, ESD, EZR, F13A1, F2, FABP5, FASN, FBLN1, FDPS, FGA, FGB, FGG, FH, FKBP1A, FLNA, FLNB, FN1, FSCN1, G6PD, GANAB, GAPDH, GART, GBE1, GC, GDI1, GDI2, GFUS, GGCT, GLO1, GLOD4, GLRX3, GNAI2, GOT1, GPI, GPX1, GRHPR, GSN, GSS, GSTM3, GSTO1, GSTP1, HBA1, HBB, HBD, HDGF, HEBP2, HMGB1, HMGB2, HMGCS1, HNRNPA0, HNRNPA2B1, HNRNPA3, HNRNPD, HNRNPK, HNRNPL, HNRNPR, HNRNPU, HP, HPRT1, HPX, HRG, HSP90AA1, HSP90AB1, HSP90B1, HSPA2, HSPA4, HSPA5, HSPA8, HSPB1, HSPD1, HUWE1, IDE, IDH1, IFI16, ILF2, IPO5, IQGAP1, ITIH1, ITIH2, ITIH4, IVL, JCHAIN, JUP, KCTD12, KIF5B, KLKB1, KNG1, KPNB1, LAP3, LCP1, LDHA, LDHB, LGALS1, LGALS7, LMNA, LRG1, LRRC47, LSP1, LTA4H, LUM, MAP4, MAPRE1, MARCKS, MAT2B, MDH1, MDH2, ME1, MIF, MSN, MTHFD1, MYG1, MYH9, MYL6, NACA, NAGK, NAMPT, NAP1L1, NAP1L4, NAPRT, NARS1, NASP, NDRG1, NDRG2, NIT2, NME1, NPEPPS, NPM1, NSFL1C, NUCKS1, NUCLEOLIN, NUDT5, NUTF2, OLA1, OPTN, ORM1, ORM2, OTUB1, P4HB, PA2G4, PAFAH1B1, PAICS, PARK7, PCBP1, PCMT1, PDCD6IP, PDIA3, PDIA4, PDLIM1, PDLIM5, PDXK, PEA15, PEBP1, PEPD, PFKL, PFN1, PGAM1, PGD, PGK1, PGLS, PGLYRP2, PGM1, PGM2, PHGDH, PHPT1, PKM, PLEC, PLG, PLIN3, PLS3, PMM2, PNP, POSTN, PPA1, PPIA, PPM1F, PPP1R7, PPP2R1A, PRDX1, PRDX2, PRDX5, PRDX6, PREP, PRKAR1A, PRKAR2A, PRKCSH, PRMT1, PSAT1, PSMA2, PSMA3, PSMA4, PSMA5, PSMA6, PSMA7, PSMB2, PSMB8, PSMC3, PSMC4, PSMC5, PSMD1, PSMD2, PSMD4, PSME1, PTBP1, PTGES3, PTPA, PUF60, PXN, PYCARD, PYGB, RAB7A, RACK1, RAD23B, RAN, RANBP1, RBP4, RNH1, RNPEP, RPL10A, RPL12, RPL6, RPLP1, RPLP2, RPS12, RPS20, RPSA, RRBP1, RTCB, S100A11, S100A4, S100A6, S100A7, S100A8, S100A9, SAE1, SAMHD1, SARNP, SEPTIN11, SEPTIN7, SEPTIN9, SERPINA1, SERPINA3, SERPINB5, SERPINC1, SERPIND1, SERPINF1, SERPING1, SFN, SH3BGRL, SH3BGRL3, SHTN1, SKP1, SNX2, SOD1, SORD, SPTAN1, SPTBN1, SRSF2, SRSF3, SSB, STIP1, STRAP, STX7, SYNCRIP, TAGLN, TAGLN2, TALDO1, TBCA, TF, TGFBI, TKFC, TKT, TLN1, TMOD3, TMSB4X, TPD52L2, TPI1, TPM3, TPM4, TPT1, TRIM25, TSN, TTLL12, TTR, TUBA1C, TUBA4A, TUBB, TUBB6, TWF1, TWF2, TXN, TXNDC17, TXNDC5, TXNL1, TYMP, UBA1, UBA3, UBE2L3, UCHL3, UGP2, USP5, VARS1, VAT1, VCL, VCP, VIM, VPS35, VTN, WARS1, WDR1, XPNPEP1, XPO1, XRCC5, XRCC6, YBX3, YWHAB, YWHAE, YWHAG, YWHAH, YWHAQ, YWHAZ, ZNF185

Column: mmc4.xlsx-BCC-enriched_proteins-Gene_name
Caption: Supplemental Table S4
Genes (16): CAND1, CPNE1, HMGB1, HUWE1, ILF2, MIF, PFKL, PGM1, PPIA, PSMD1, PYGB, RAB18, TUBB, VCL, XRCC5, XRCC6

Column: mmc4.xlsx-SCC-enriched_proteins-Gene_name
Caption: Supplemental Table S4
Genes (11): ALDOA, CAP1, CD44, FABP5, JUP, LRG1, PKM, PNP, PYCARD, S100A8, S100A9

Column: mmc3.xlsx-Quant_SCC_NonQuant_NS-Gene_Names
Caption: Supplemental Table S3
Genes (113): ABCE1, ACP1, ADSS2, AKR1B10, AP1B1, ARCN1, BOLA2, BZW1, CAB39, CALD1, CARS1, CASP7, CCT3, CCT6A, CDA, CIAPIN1, CLIP1, CNN2, COPB1, COPZ1, DNAJB1, DSG3, DSP, EHD1, EIF2S2, EIF3A, EIF3B, EIF3D, EIF3I, EIF3L, EIF4G1, ELOC, ERO1A, FERMT3, GBP1, GBP2, GFPT1, GMFG, GMPPB, GSPT1, H1-5, H4C1, HARS1, HCLS1, HDLBP, HSPA4L, HSPH1, HYOU1, IARS1, IFIT3, IPO7, IRF6, ITPA, JPT1, KLC1, LAD1, LARS1, LRRFIP1, LTF, MAPK1, MNDA, MPO, MVP, MX1, NANS, NNMT, OGFR, OXSR1, PDIA6, PFDN6, PI3, PITPNB, PPIB, PSMB7, PTPN6, PYM1, RANGAP1, RDX, RIGI, RPL11, RPL13, RPL22, RPL24, RPL4, RPL7A, RPS16, RPS2, RPS3, RPS3A, RPS6, RUVBL1, RUVBL2, SAMD9, SEPTIN6, SERBP1, SERPINB1, SERPINB13, SERPINB4, SERPINB6, SERPINB9, SRP9, STAT1, STMN1, TARS1, TBCB, TNC, UBA6, USP9X, VASP, VPS4B, VTA1, YARS1, YBX1

Column: mmc3.xlsx-Quant_BCC_NonQuant_NS-Gene_Names
Caption: Supplemental Table S3
Genes (341): ABCE1, ABCF1, ABI1, ACP1, ACTR1B, ADPRS, ADSL, ADSS2, AGL, AHSA1, AIP, AMPD2, ANKFY1, ANXA4, AP1B1, AP2M1, AP3D1, API5, ARCN1, ARL3, ARPC1A, ASPSCR1, ATG7, ATP6V1C1, ATP6V1E1, BABAM2, BACC1, BGN, BOLA2, BPNT1, BTF3L4, BZW1, CAB39, CACYBP, CAD, CALD1, CALU, CAPRIN1, CARHSP1, CARS1, CASP1, CASP7, CBX5, CCT3, CCT6A, CHGA, CHMP4B, CHMP5, CIAPIN1, CNN2, CNPY2, COPB1, COPS2, COPS6, COPZ1, CPPED1, CRIP2, CRNN, CSK, CSNK2B, CSPG4, CTBP1, CTNNA1, CUL1, CUL3, CYFIP1, DBN1, DCPH1, DCTN4, DCTPP1, DDX39A, DDX3X, DDX6, DERA, DHX15, DIP2B, DNAJB1, DNAJC8, DNAJC9, DNM1, DOCK1, DSG2, DSP, DUSP3, DUT, DYNC1LI1, DYNLL1, DYNLT1, EIF2A, EIF2AK2, EIF2S2, EIF3A, EIF3B, EIF3D, EIF3E, EIF3F, EIF3H, EIF3I, EIF3L, EIF4A2, EIF4A3, EIF4E, EIF4G1, EIF5B, ELOC, EPB41L1, ERO1A, ERP29, FARSA, FEN1, FERMT1, FERMT3, FHL2, FKBP3, FKBP9, FLII, FTO, GBP1, GCN1, GFPT1, GMFB, GMPPB, GMPS, GNL1, GON7, GORASP2, GPS1, GSPT1, GTF2I, GUK1, HARS1, HAT1, HDDC2, HDHD2, HDLBP, HMCN1, HMGB3, HNRNPAB, HNRNPF, HNRNPUL1, HSPH1, HYOU1, IARS1, IFT25, IFT27, IGBP1, ILF3, IMPDH2, INTS3, IPO7, IRF6, IRGQ, ISOC1, IST1, ISYNA1, ITPA, ITPK1, KLC1, KTN1, LARS1, LHPP, LRRFIP1, LSM8, LTBP2, LUC7L2, LXN, LZTFL1, MACF1, MAGED2, MAPK1, MCM2, MCM3, MCM4, MCM6, MCM7, MESD, METAP1, METAP2, MPI, MPST, MVP, MYL9, NAE1, NANS, NCKAP1, NHLRC2, NIF3L1, NMT1, NNMT, NONO, NQO2, NSUN2, NT5C2, NT5DC1, NUDCD2, OGFR, OSBP, OXSR1, P4HA1, PACSIN2, PAIP1, PANK4, PAPSS1, PARP1, PAWR, PCBP2, PCNP, PDAP1, PDCD5, PDIA6, PFAS, PFDN1, PFDN2, PFDN6, PFKM, PHYHD1, PITPNB, PLAA, POLR2H, PPIB, PPME1, PPP1R12A, PPP1R14C, PPP2R5D, PPP5C, PRKDC, PRPF19, PRPS1, PRPS2, PRPSAP2, PSMB7, PSMB9, PSMD8, PSMD9, PTK7, PTPN6, PURA, PYM1, RAB14, RAB18, RAB5C, RANBP3, RANGAP1, RBBP9, RBM3, RBP1, RBX1, RDX, RECQL, ROCK2, RPA1, RPL11, RPL13, RPL14, RPL15, RPL18A, RPL21, RPL22, RPL23A, RPL24, RPL27, RPL4, RPL7A, RPL8, RPS11, RPS14, RPS16, RPS18, RPS2, RPS23, RPS24, RPS3, RPS3A, RPS4X, RPS6, RPS6KA3, RUVBL1, RUVBL2, S100A13, SCRN1, SEPHS1, SEPTIN10, SEPTIN5, SERBP1, SERPINA4, SERPINB1, SERPINB6, SERPINH1, SF3A1, SF3B3, SH3BP1, SH3GL1, SH3KBP1, SNX1, SRP14, SRP9, SSRP1, STARD10, STAT1, STMN1, SULT1E1, SUPT16H, SWAP70, TARS1, TAX1BP3, TBCB, TCEA1, TGM3, THOP1, THUMPD1, TNC, TNFAIP8, TPD52, TPP2, TPRKB, TRMT112, TSLIG3B, TUBB3, TXNRD1, UBA5, UBA6, UBE2I, UBLCP1, UBR4, UBXN7, UPF1, USP47, USP7, USP9X, VASP, VPS26A, VTA1, WASF2, WASL, WDR77, XRN2, YARS1, YBX1, ZFP91, ZNF428, ZRANB2

Column: mmc3.xlsx-Quant_BCC_NonQuant_SCC-Gene_Names
Caption: Supplemental Table S3
Genes (32): ABI3BP, AMPD2, BACC1, CBX1, CBX5, CHGA, CRNN, CRYL1, CTBP1, DDAH1, DNM1, DOCK1, FKBP9, GTF2I, IFT27, ISOC1, ITPK1, KHDRBS1, LHPP, MYL9, NAE1, P4HA1, PHYHD1, RAB18, RBM3, SEPTIN5, SOD3, SULT1E1, TPRKB, TSTD1, XRN2, ZFP91

Column: mmc3.xlsx-Quant_NS_NonQuant_BCC-Gene_Names
Caption: Supplemental Table S3
Genes (21): ADD3, AHNAK2, CLTB, CYB5R3, DES, DNMT3A, ECHS1, EHD2, F13B, GPD1, HADH, HSPA9, LAMP1, OGN, PI16, PRDX3, PSAP, SERPINB12, SNCA, SSC5D, TNXB

Column: mmc3.xlsx-Quant_NS_NonQuant_SCC-Gene_Names
Caption: Supplemental Table S3
Genes (28): ACAA2, ADD3, ATP5F1B, CES1, CYB5R3, DDAH1, DES, ECHS1, EHD2, F13B, FABP7, HADH, KHDRBS1, LAMP1, LRP1, MMP2, OGN, PI16, PRDX3, PRELP, PTGDS, S100A1, SERPINA6, SNCG, SOD3, SSC5D, TNXB, VWF
